Paper: PMC4770736
Source: Rummagene, which extracts columns of genes from supplementary tables. Genes are given as human symbols even where the study used another organism, and not in the table's order.

Column: oncotarget-06-38777-s002.xlsx-Sheet1-Unnamed_1
Caption: patient clinical and genetic data for tumors included in the study is provided in **supplemental Table 1**
Genes (9): FH MEN1 NFASC RET SDHAF2 SDHB SDHC SDHD VHL

Column: oncotarget-06-38777.nxml--Mutation_status
Caption: mutations [9, 24-26]. Of all hereditary and sporadic smooth muscle tumors (n = 56), **1**  Genomic characteristics of tumor specimensSDHBSDHCSDHDSDHAF2VHLNF1MEN1RETNonfamilial1FH
Genes (9): FH MEN1 NF1 RET SDHAF2 SDHB SDHC SDHD VHL
